Source: Rummagene, which extracts columns of genes from supplementary tables. Genes are given as human symbols even where the study used another organism, and not in the table's order.

Genes (7): CRH, CRHBP, CRHR1, CRHR2, UCN, UCN2, UCN3
Column: v1.xml-Table_1-Gene_Symbol

Paper: PMC3666571
